Paper: PMC6667795
Source: Rummagene, which extracts columns of genes from supplementary tables. Genes are given as human symbols even where the study used another organism, and not in the table's order.

Column: jiz208_suppl_supplementary_table_5.xlsx-Sheet1-Unnamed_1
Caption: that are 80% identical in all strains. All genomes had a recognized UL55X genotype (**Supplementary Table 5**)  Click here for additional data file
Genes (5): CLIC1, C6orf47, GPANK1, PRB3, MSH5
